Paper: PMC8018579
Gene lists read by software from the paper's tables and supplementary files (Rummagene). Names were converted to human gene symbols, whatever the organism studied; row order is not kept.

Column: Table_3.xlsx-Plan1-Unnamed_1
Caption: DM patients. These six lncRNAs regulate together the expression of 1,860 unique target genes (**Supplementary Table 3**)  Click here for additional data file
Genes (1232): KMT2A, PCLAF, IRF6, SNRNP25, RPL35, ROMO1, YWHAE, ZNF207, MAN1B1, TTC17, ETF1, ASH2L, OAS3, RPL15, NACA, SNU13, JUND, MATN2, BRD4, BGLAP, PDCD4, LBHD1, RPS23, PTMA, SMARCA2, MRPL33, MAP3K4, TMEM245, PRPF8, SAP130, GRWD1, PCYOX1L, RNF167, NDOR1, APPBP2, YBX2, PCBD1, SRSF2, PLAGL2, MT-ND1, SFRP1, WASF2, ALCAM, RPS6, KIF1C, MARCKSL1, CA2, PIP5K1A, TIGD5, TICAM1, QKI, LIG3, WIF1, TXNDC5, PSAT1, FLOT2, PABIR1, NNMT, UPF1, ERG28, RCOR2, MUC16, NEK7, WIZ, DUSP3, PFN1, AGPAT5, CNNM2, POLM, PTBP1, NAPRT, MCTS2, ACTMAP, SYT7, TOMM7, ZEB2, EFR3A, AFDN, PI4K2A, CNNM4, MYDGF, RIPOR1, EMC1, HLA-B, CTNNA1, CRCP, SOX8, BBS2, DLG3, PTPRF, YJEFN3, GFRA1, SCAMP1, TOMM70, DDX17, FAR1, CAPRIN1, FASN, SSNA1, CCNB2, CDKN2B, SNRPN, TPT1, MPZ, CBX1, PLEKHF2, HMGCS1, TBX3, TKT, UBL7, RAPGEF1, RRP36, RPL3, MARCKS, RALGAPA1, RPL30, RBM38, MDM2, PRPF18, RAB7A, TEX261, DAZAP2, LINGO1, SAP18, MT-ND4L, SUMO2, METTL2B, MDFIC, CDC25A, SRGN, MAP3K2, EPS15L1, HIF1A, PLXNA1, PRKRIP1, HOXA5, PSMD5, SMAD7, SLC25A11, MARK3, DNMT1, ARCN1, TSSC4, TRIP13, CBS, PLEKHA1, SEPTIN8, UBA1, SLMAP, ARHGEF12, HNRNPA0, MKRN1, QSOX1, NPDC1, TUBB, NUBP1, MT-CO3, BPTF, ARHGAP21, RHOA, NCAM1, ATIC, UBE3C, GTPBP1, TTLL3, NGRN, HNRNPDL, SBF2, JPH4, PRKCD, PXDN, TENT4A, SMDT1, HUWE1, PPA2, EMC10, NAGPA, TNFRSF10B, MAP2K1, ZNF224, INTS8, COX6A1, AKAP8L, CALR, TAX1BP3, PUM2, SNX13, CFAP298, UNC5B, NUCKS1, CALU, GFUS, RPL13A, TBX1, PRRC2A, ARHGEF2, AKR7A2, UTP4, ZIK1, HEMK1, TENT4B, RPS3, SNAI2, TMEM259, NUP62, UBAP2L, DGKH, IGF2BP2, POFUT1, ALG2, SIGMAR1, CDK2, MAP2K2, MRPL43, MGAT3, CORO1B, EIF3E, SLC12A6, MLEC, GTF3C5, HEXD, SMYD4, PMPCB, ACBD6, LRRN1, TYSND1, SEC23A, ISYNA1, PPP1R8, WAC, SLC12A8, SERPINB6, COX6B1, FBLN1, NRDE2, RUNX2, OCLN, CARD8, RIMBP3, MGLL, ADAMTS5, DUSP23, MIER1, ARL6IP5, HADH, RPL39, HMGB2, ZC3H7B, SERF2, PLEKHG3, WBP11, PLEKHM1, RPL32, GDI2, NR2F2, NEK9, IRF4, CIC, RASSF6, TUBA1B, SLC38A1, ADD3, PTBP3, PPP1R42, RPL11, LRPPRC, FRAS1, SCPEP1, DAD1, PRR5, GNAS, VPS39, PJA2, COG4, SCNM1, TBL1XR1, TCTA, BCAP29, SHC1, EIF3L, GCDH, CASP3, IGDCC3, GAPDH, EMC8, POTEJ, ZNF518A, NIN, SMG1, UBE4A, KLHL8, FEN1, MRPL44, CTNNB1, MAZ, CDH2, UBL3, TAX1BP1, RNASE6, HIC2, ARHGAP8, WASHC2A, NUFIP2, OBSL1, RALGPS2, PWP2, HMGCR, ADIPOR1, DCTN3, RUFY3, GSPT1, LSM2, C5orf24, RPLP1, NDFIP1, HDGFL3, TTL, MRI1, GATA3, SMARCE1, TACC3, APLP2, RPL7L1, KIF3C, DSC2, CXCL5, PYCR2, KAT7, NUP153, CEP170, STRADA, TRRAP, PHIP, EIF4EBP2, RPL9, DNAJA3, RGS10, MMP2, BLACAT1, CDH1, H2AC8, BMP4, BDH1, ARF3, NEK4, PACC1, FNTA, COTL1, VOPP1, SNURF, DNAAF9, LIN28B, DNAJB5, BORCS8, SMYD5, HOMER1, S1PR2, MMP1, TAGLN2, NFATC2IP, MAGT1, MCM3, DTX2, GUCA1A, MVB12B, SDHAF2, PSAP, SARS2, SEPTIN6, EZR, SKIC2, ERCC1, ALDOA, CCNH, TPPP, LPXN, TUBB4B, RAD51AP1, PGS1, DSP, FASTKD5, CXCL14, PTPRD, MRPS25, RAP1B, CLIC4, CLDN5, TFAP4, APRT, ABCG2, EIF4B, NR2F1, C6orf62, PPME1, NOP9, PDCD2, RBM33, CNPPD1, RNF41, EEF1G, MRPS6, CCNE1, MAPK9, SRSF9, MMGT1, ZNF646, EIF2S3B, ANXA7, YWHAQ, DPM2, TOLLIP, GGT7, DCTN1, GPI, INO80B, NOC3L, PCBP4, ZNF592, CFAP418, HSF1, HMGA1, ABCC1, ILF2, GLG1, TUBA1A, PLAGL1, KPNA2, C1orf226, TOB1, CDC16, SIM2, RNF26, PPP2R1A, CASP9, SLC25A15, PPIF, MGST1, SRP72, RPL18A, TINF2, PCNA, PSMD7, SP1, HDDC3, JRK, LENG8, TOMM40, KRT13, ZEB1, SYNRG, HNRNPC, PDIA6, IGF2BP1, DSC3, VAMP3, MAPK8, GNB1, STXBP3, ARMCX3, ZFP36L1, IST1, ZMIZ1, COX5A, LDHA, SOX4, STT3B, FLNA, NIF3L1, CHTF18, GPC6, AR, TTC3, UBXN7, KIFC1, RER1, HMMR, JADE2, NEDD8, OST4, BORCS8-MEF2B, RPL13, MUC19, ZNF174, ZNF142, DDX5, RPL17, IKZF2, LAPTM5, KHDC4, MT-ND5, LRRC58, NIPSNAP1, CNIH4, RAC2, PSMA4, RGPD2, MRRF, ATG9A, TMEM184C, CACNA1C, CDK12, ERP29, TNPO2, OR2A25, SEC61A1, GTF2I, U2SURP, LARP1, MIA2, STRAP, SDR39U1, SDHC, SETD5, CCNG1, JPT1, CSNK1D, CARHSP1, GSTA4, PRKCE, SP7, FAM117A, SOX2, SERINC2, KIF4A, PTDSS2, STC1, AKAP11, ACTB, SLC25A6, SF3A3, LIMA1, KCNK1, PPP1CB, HINT1, MT-ATP6, ANXA11, RBM5, PCTP, ZKSCAN1, GDE1, TRAP1, ZNF500, IMMT, TAB3, PLXNA4, ADSS2, ATP1A1, CPT2, UBA52, NRXN1, EEF1A1, TMEM107, PRRC2B, RAC3, RPL24, PNISR, LNPEP, SORD, LIMD1, ZNF277, ZNF354B, QRICH1, ACTR3, CSF1, ISOC1, PPT1, MICAL3, DGUOK, MLLT11, UNC119B, WDR26, TMEM123, SRCIN1, KRT7, SARAF, PRC1, EXT2, KDELR1, GAB2, FMNL2, ARL17A, WASHC5, BTBD10, CKAP2L, RNF111, CC2D1B, HGSNAT, SF3B4, TCP1, MXD3, FCF1, CPSF1, MTCH1, CPM, SLC17A3, HDGF, DMTF1, SMARCA1, SLAMF6, MT-ATP8, MKNK2, C14orf119, VAPA, RPS11, CTSD, UHRF1, F11R, PTMS, AKR1A1, TPR, PCDH11Y, PHF2, SRSF6, GALNT18, ADGRL2, RPS13, STMN1, RABGGTB, IGF1R, PABPC1, CS, CRTC2, PDCD6IP, PSMD3, TIMM23, MDK, ADIPOR2, FN1, MYH9, UBC, LPAR1, PSMC5, YWHAB, BCAT1, PLIN3, TEAD3, FBXO30, UTP6, MYO1E, CTNND1, SLC12A7, PBRM1, BBS9, HMGB1, GGA1, KRCC1, AKT1, MCL1, ARHGAP12, MAT2A, CAPN1, TMEM258, LAYN, RASSF5, SPEN, PDZD8, DGAT1, LSM4, ABCD4, COA1, CDC7, PPIG, PSMF1, R3HDM2, LGALS9B, PWWP2A, MPZL1, VPS13C, SEC11A, ANKRD46, TMEM132A, LY6K, MRPL42, SLC29A1, CSNK2A2, LSM14B, PYM1, CD33, EPM2AIP1, RPSA, IPO7, ADGRG5, MOB1A, SELL, BHLHE40, EPB41L2, HNRNPUL1, FTL, DUSP5, ANP32E, ELK4, HSPG2, RMC1, UBB, SART3, DOLPP1, CTHRC1, TRIP10, SEMA3F, ZNF175, RUNX3, TRABD, CYB5D2, KIF1B, GTPBP6, DIP2A, LITAF, PPOX, PIK3CB, PPP4R1, HNRNPK, RPL38, CCAR1, GLUL, YBX1, METTL4, RPL4, SBF1, LHFPL2, RPLP2, CDKN1A, SULF2, HIPK2, PAK1, ZFYVE27, ABCA1, SENP1, TMEM50A, IGSF9, HECTD4, HOXD4, DRD1, POLR3E, ZNF232, LUC7L3, VPS25, PSMB5, SLC16A1, MROH1, PTPN1, HSPA4, DBT, DNAJC14, TJP1, FXYD6, PRKDC, CDK4, SGCB, CCND2, LCP1, RHEB, HACE1, E2F4, VTI1B, EIF4G1, CCAR2, RACK1, TGFB1, LDB1, ETFA, SPCS2, BCLAF1, KIAA0040, TRMU, YWHAZ, LAD1, LSM12, BTG2, MAP2K7, RPS2, GANAB, PKIG, BIRC5, ARPC4-TTLL3, HBP1, SNAI1, SHMT1, ZZEF1, UBE2M, HSD17B10, CNOT9, ZNF202, CENPV, RHBDF2, UBE2J1, PPP2CA, DEF8, ANAPC16, SETD2, CASP8, PCBP2, GGA2, UBL5, EIF4H, AMMECR1L, ARPP19, DST, H3C1, MMP14, SLC25A3, HSPA9, SSR4, BACH1, HSP90AB1, ARID4A, PLCG2, TMEM115, RSPRY1, KDELR2, RAB12, BSG, TNS4, FIG4, DDX56, GPR137, CREB3, COG3, POU2F1, BCL2L2, RO60, SLC44A2, C11orf98, VMA12, CCL3L1, LONP1, NECAP1, ANLN, TARS1, LRIG3, MTPN, ANO5, CCL2, SEC31A, BRK1, ACOT8, MT-CO1, EHMT1, CDHR1, TJAP1, AP5M1, EMC6, LRCH1, MUC4, DNASE1, PPIL3, TMBIM6, PTK2, SLK, ANO10, TAOK3, SH3KBP1, WDR73, PXN, KHSRP, CSTB, HLA-E, POLRMT, FRAT2, RPS26, DYNLT1, ATP6V0E2, NDUFB11, GNL2, IGF2BP3, ZBED1, GLUD2, P4HB, OAS2, CPSF6, SLC6A9, DUSP14, IMPACT, TCOF1, CCT4, B4GALT1, RCAN3, CD36, HLA-C, WDTC1, DDX41, TWIST1, GABARAPL1, REEP3, EIF4G2, MAPK3, DEAF1, PAFAH1B1, CHD8, ACTG1, FREM2, ABCC4, DIAPH1, ABCB1, FANCD2, ELOVL6, MT-ND4, SLC43A3, PPIL2, TNFAIP3, MAPK10, SMARCD2, TOP2B, TM9SF1, EIF4A3, RRP1B, RCC2, BCL2, INPP5D, ROBO1, NRBP1, ENO1, THOC6, RABAC1, TCL1A, CHD4, PTPN11, ATG3, ATRN, PPP2R5D, DOCK3, RBM25, SIPA1L1, MT-CO2, ABR, POM121C, MON1B, LSM3, RPLP0, DDIT4, NCAPH2, IFI30, HADHB, PPP1R12A, UTP14A, STK38L, ZER1, RIC8A, ABCC2, CAPNS1, LRIF1, NFXL1, SRP68, WARS1, RNF150, LTBP3, TSC22D3, TJP2, RASA4B, DPY19L1, TALDO1, EDARADD, ADNP, OGT, MLF2, BEX3, PCSK9, ARHGAP5, CSRP2, ANKRD50, CLNS1A, HLA-DRA, GABBR1, RAB11B, BABAM2, SEPTIN11, CLDN4, KLF2, RPS16, ZNF678, GINM1, MAN2B1, ACTA2, CFL1, CACNB4, FBXW11, NDUFV1, NUMA1, NUDT21, CD82, DGCR8, HSP90B1, CASC3, ILF3, U2AF2, LAMB3, NCAPG2, COCH, RPS9, BMP8B, ANKRD17, URB2, KDM5B, ANGPT2, ATP5MC2, RNF213, MARCHF6, PNMA8A, IDH1, AARS1, EPC1, MRPL2, G6PC3, MAPK1, SDHB, IFI6, FAM193B, ATP5PO, SEPTIN10, CAV1, RPL12, IGSF8, DBN1, MBNL1, CASD1, MYC, UPRT, TOGARAM1, TAF1D, MEGF8, PRTG, EIF2AK2, PSMC6, ANKS6, UCHL1, ZNF282, FKBP5, TMPO, PDIA3, CCL4L1, PRR5-ARHGAP8, TRAPPC1, UBE2G1, TMEM248, WDR27, NONO, PPARGC1B, CLASP1, VEGFA, TUBA1C, AP1B1, MAPK14, XRCC6, KDR, MYBL2, PRODH, SNCA, COPS5, DGCR2, ITGB1, UTRN, HNF4G, FSD1, SLC41A1, PRR14, CNOT3, DNM2, ABT1, RPL8, SSR3, RAPH1, HEATR1, EPHB4, IARS1, BMPER, TUBA4A, TGIF1, TPI1, EZH2, ZFP91, ZBTB41, ADAT1, TRNP1, PKM, ITPRIPL2, DPP3, CCND1, HLA-A, WDR74, ERBB2, SEMA6C, B3GAT3, ECHDC3, TIMM10B, ADO, NOTCH2, P2RY11, SLC18B1, UBE2B, PLXND1, STAT1, MDH1, MTCH2, SMAD2, CRKL, PPIA, LIN28A, OGA, COPB1, RB1, PGM1, LRRC61, PARP10, TMSB4X, PHTF2, ERMP1, ARHGAP17, ZNF160, UBE2L6, ARF6, WLS, DDX23, RPL22, PPP1R12C, DCTN4, CLN3, HOXA9, ATP5F1C, EPB41, MRPS16, ADAMTS12, MIOS, NREP, ANKRD10, LAMC2, AP2A2, RTN3, RPS20, KRT5, UBE2V1, RBM19, ARF1, TUFM, SP100, VEGFB, UBE2H, DCAF7, SLCO4A1, EIF4A2, IGF2, RPL37A, HM13, LTAP1, PRMT2, MRPL40, RPS18, HCFC1, MATR3, TLN1, CDCP1, NARS1, SLC25A44, ARHGAP45, RPL23, BAG6, CYBC1, NT5C, FUS, CCDC6, DDI2, PGK1, MCM7, PTEN, CD276, CORO1C, TP53, EEF2, RPL28, SUCLG1, NUMB, CDCA3, ITGA3, NFE2L1, HS6ST3, HNRNPA2B1, RNF170, PGLS, HLA-DMA, C20orf204, PTPRCAP, CHAF1B, FMR1, MCAM, SRRT, TTC38, ATP5F1D, ATXN7, PYCR1, TOB2, CCNT1, SIRT1, DHX15, SLC29A3, RTF1, STMP1, PRPF19, H1-2, MBD2, KAT6A, MMP3, SYMPK, UQCRH, CCL22, CCT3, UBE2R2, UBD, SCD, AK2, STAU1, JUP, RPL22L1, H3C15, CDKN1B, NDUFB8, COL6A1, HNRNPL, NFE2L2, NOA1, ESPL1, MMP9, FBXO22, B2M, CSNK2B, RAB6A, ASH1L, SZRD1, DCAF13, BAG3, METTL9, CDH5, RPUSD3, HSPA8, EIF5A
